Source: Rummagene, which extracts columns of genes from supplementary tables. Genes are given as human symbols even where the study used another organism, and not in the table's order.

Genes (5): NLRP3, TLR9, AIM2, STING1, TLR4
Column: fimmu-09-03100.nxml--Sensors
Caption: recognition of parasite-derived factors through PRRs known to operate in the innate immune cells (**Table 1**)  Recognition of Plasmodium factors by innate immune cellsUnidentifiedTLR9NLRP3STINGAIM2TLR2-TLR1 TLR2-TLR6TLR4cGAS-STING

Paper: PMC6361776
